Gene lists read by software from the paper's tables and supplementary files (Rummagene). Names were converted to human gene symbols, whatever the organism studied; row order is not kept.

Genes (10): AGPAT2 ARHGEF39 C15orf40 CD1D CHMP3 EGFL7 FOSL2 TXNDC5 UGDH ZNF208
Column: media-1.pdf-9-Unnamed_1; nihpp-2023.06.13.23289200v1.pdf-14-Unnamed_1
Caption: status (n = 4), or missing fructosamine or glycated albumin measures (n = 929; **Figure S1**)

Genes (10): AGPAT2 ARHGEF39 C15orf40 CD1D EGFL7 FOSL2 RNF103-CHMP3 TXNDC5 UGDH ZNF208
Column: media-1.pdf-13-Gene_Condition_1
Caption: status (n = 4), or missing fructosamine or glycated albumin measures (n = 929; **Figure S1**)

Genes (9): AGPAT2 ARHGEF39 C15orf40 CD1D EGFL7 FOSL2 TXNDC5 UGDH ZNF208
Column: media-1.pdf-14-Gene
Caption: status (n = 4), or missing fructosamine or glycated albumin measures (n = 929; **Figure S1**)

Paper: PMC10312851
